Source: Rummagene, which extracts columns of genes from supplementary tables. Genes are given as human symbols even where the study used another organism, and not in the table's order.

Genes (12): SLC29A3, HIF1A, BBS9, LACC1, CTSB, TNFSF15, CCDC88B, IL23R, RAB32, NOD2, FLG, CDH18
Column: pgpm-14-813.nxml--Candidate_Gene
Caption: < 0.001. The characteristics and association results of the 14 variants are displayed in **Table 2**  Association Between SNPs and LeprosyaIL23RFLGIL18RAP/IL18R1CDH18RAB32BBS9CTSBTNFSF151-DecSLC29A3CCDC88BLACC1HIF1ANOD2

Paper: PMC8285297
